Paper: PMC11316973
Gene lists read by software from the paper's tables and supplementary files (Rummagene). Names were converted to human gene symbols, whatever the organism studied; row order is not kept.

Column: 13104_2024_Article_6887.nxml-Table_1-Gene_name
Genes (5): RAC1 ROCK1 RASSF5 VAV1 CXCR4

Column: 13104_2024_Article_6887.nxml-Table_2-Gene
Genes (6): RAC1 RASSF5 HBZ ROCK1 VAV1 CXCR4
